Paper: PMC10150528
Gene lists read by software from the paper's tables and supplementary files (Rummagene). Names were converted to human gene symbols, whatever the organism studied; row order is not kept.

Column: 12885_2023_Article_10818.nxml--S_No
Caption: We found a significant downregulation of Wnt genes conferring stem cell self renweal (FGF-4, SFRP-**1**)  Gene expression profile of differentially expressed Wnt associated genes when analysed by RT2 profiler kit and varified by individual specific primers1.DKK1WNT7BWNT2BKREMEN1PPARDFZD5WISP19.SFRP1WNT16
Genes (9): CCN4, DKK1, FZD5, KREMEN1, PPARD, SFRP1, WNT16, WNT2B, WNT7B
